Source: Rummagene, which extracts columns of genes from supplementary tables. Genes are given as human symbols even where the study used another organism, and not in the table's order.

Genes (5): IL7R, MAP2K6, PFN2, PTPRC, SMAD5
Column: fonc-11-626605.nxml--mRNA
Caption: progression and linked their upstream miRNA and lncRNA, such as ISPD-AS1-has-miR-148a-5p-SMAD5, and PARD6G-AS1-has-miR-493-5p-PFN2 ( **Table 2**)  Cancer-Related lncRNA-miRNA-mRNA AxisSMAD5IL7RMAP2K6PFN2PTPRC

Paper: PMC8042334
